Source: Rummagene, which extracts columns of genes from supplementary tables. Genes are given as human symbols even where the study used another organism, and not in the table's order.

Genes (7): AP3B1 LYST PRF1 RAB27A STX11 STXBP2 UNC13D
Column: fimmu-10-00119.nxml--Gene
Caption: its downstream JAK pathways are both considered as possible targets for therapy in man (**Table 2**)  MAS therapies directed at cytokine blockade and disruption of cell–cell interactionsIL-1IL-6IL-18CD28JAK1/2Theoretical cytokine targetIL-10IL-33IFNγ

Genes (5): CD28 IL10 IL18 IL1B IL6
Column: fimmu-10-00119.nxml--Reported_cytokine_target

Paper: PMC6367262
